Paper: PMC13672106 (part 3 of 4)
Gene lists read by software from the paper's tables and supplementary files (Rummagene). Names were converted to human gene symbols, whatever the organism studied; row order is not kept.

Column: 41594_2026_1876_MOESM16_ESM.xlsx-ED_Fig_3b-Genes
Genes (1121): OXSM, THG1L, AFG1L, GOT2, BCL2L10, BAD, PRELID3B, TRAP1, COQ2, ECI2, MTHFD1L, CRAT, FKBP8, METTL4, CASP9, MAOA, SUOX, VDAC2, OSBPL1A, VDAC3, FBXL4, ABCB8, FABP1, LACTB2, GCAT, AGK, EFHD1, MTX1, NDUFA10, ACAA1, DTYMK, TRUB2, MRPL44, IARS2, C5orf63, SPR, FDXR, TMEM126A, ALAS2, MRPS2, GLS, ETFBKMT, HTD2, ELAC2, MRPL50, CHCHD5, RIDA, AGPAT4, AMACR, PRIMPOL, TMEM205, MFF, YME1L1, ALDH4A1, CLPB, ATP5MC2, ATP5IF1, ACAA2, PDSS1, SLC25A33, MTPAP, MCU, ACSM2A, GRPEL1, RPUSD3, MUL1, KARS1, MRPL22, NDUFA7, APOOL, PLD6, PDHB, FUNDC1, STX17, DBI, MRPL42, OXCT1, MPV17L2, HIBCH, HSDL1, MFN2, MT-CO3, MRPS28, MT-ND5, UQCR10, TWNK, MRPS15, COXFA4, PDHA2, HADH, PRXL2A, TUFM, ECHS1, COX8C, ATAD1, CKMT1A, TRNT1, MSRA, HINT3, MMAB, MRPL34, STAR, COQ10A, SFXN2, CYB5R3, IDE, PLPBP, NARS2, SLC25A43, COA7, OMA1, NDUFS8, GDAP1, PTPMT1, GLRX5, SIRT4, ECHDC2, RECQL4, MRRF, SSBP1, DNM1L, BIK, CDK5RAP1, DNLZ, RFK, MRPL33, TOP1MT, UQCR11, MTX2, CLPX, LYRM9, NDUFAF7, APOO, HSD17B10, OXNAD1, NDUFA2, SLC25A3, AHCYL1, ABHD11, MTCH2, PDK3, MISO1, PUS1, SLC25A14, GCSH, ABCB10, ATP5PD, COX7A2L, ADCK1, COX5B, BCKDK, PRELID1, AUH, MTG2, MMUT, PDHX, PRDX2, MTERF4, PAICS, TSTD1, MRPL35, ERAL1, CCDC51, TDRKH, TSPO, MRM3, LIPT1, YRDC, PCCB, HPDL, CASP8, SLC25A46, OXLD1, MRPS30, MRPL19, TST, MRPL41, TIMCC, PDK2, COX17, TFAM, PIF1, NDUFS1, TIMM8A, SDSL, TOMM22, QDPR, ACSS3, CYP11B2, DARS2, ATP5PF, CHCHD3, PNPT1, PITRM1, PYCR1, GTPBP3, SMIM8, MT-ND4L, RARS2, POLRMT, DNA2, COX6A2, SPTLC2, CRYZ, TRMU, KYAT3, COMTD1, CMPK2, ARG2, TRMT2B, ECHDC1, DUS2, BCL2L2, NAXD, COX6C, COX7B, SLC25A19, ABCD3, NDUFS6, C6orf136, GLYAT, ECI1, HMGCS2, COA3, NIPSNAP2, PRDX4, PPA2, DIABLO, MTRF1, MLYCD, NDUFS7, MRS2, RSAD1, SPIRE1, DLD, NDUFAF4, AGMAT, BOK, MRPL27, MRPL43, NGRN, IDI1, NDUFAF8, ACSF2, NME3, TTC19, HIGD2A, MRPL1, AGXT2, RAB24, SNAP29, GTPBP10, MRPS16, FMC1, MT-ND2, SLC8B1, CHCHD6, COA5, SERAC1, ASPNAT, ARL2, SLC25A13, CBR3, PNKD, POLG2, COX6A1, ARMCX6, POLB, CHCHD2, CISD1, ALDH7A1, MRPL38, ISCA1, TOMM70, GPT2, TARS2, MTERF1, FASTKD4, CCDC127, MRPL49, AMT, ACADS, CLPP, SDHD, TMEM177, PXMP2, DLST, FH, PHYH, TOMM5, IDH3B, ARMCX1, ATPAF2, TRIAP1, PARK7, MTRES1, TIMM8B, PNPLA8, MRPL58, YBEY, MTHFS, COX16, BNIP3L, GLRX2, TMEM126B, BAX, PAM16, SLC25A38, COX7C, LETM2, BBC3, ACSM1, MTO1, TACO1, TMEM70, MAVS, METTL15, IVD, OSGEPL1, OCIAD1, ACSM3, NMNAT3, SLC25A4, NDUFV2, GPX1, COQ9, NDUFB1, ACOT7, PET100, AIFM1, NDUFC1, DHRS2, AK3, ATP5PO, ACAT1, TXN2, SLC25A37, SLC30A9, PYURF, SDHAF1, STYXL1, CASP3, ATP5MF, PRELID3A, MRPS14, COX4I2, ACP6, DUT, KMO, NTHL1, QRSL1, OGDH, HDHD5, NSUN2, HADHB, LARS2, TCAIM, PRODH, MT-ATP8, MRPS25, PARS2, MTERF2, ALDH18A1, L2HGDH, DNAJC11, SERHL2, SETD9, MICU1, OPA1, HSD17B8, ACOT13, BCL2L1, COX5A, NUDT8, SCO1, MRPS18B, OGG1, BCKDHB, NDUFB3, SFXN3, DHX30, CHCHD7, SAMM50, LIG3, EHHADH, PTCD3, MCRIP2, ATP5F1C, SUCLG1, MRPL24, ARF5, MRPS34, COX7A1, PLSCR3, TMEM11, C8orf82, HTRA2, ROMO1, UQCC2, MPV17, GRPEL2, FDPS, AIFM3, COX8A, LETM1, MRPL53, TOMM40, ETFDH, DECR1, VWA8, TOMM6, CA5B, SUPV3L1, RPIA, UQCRQ, NDUFB4, LIPT2, BDH1, AK4, COQ3, MRPS23, SLC25A40, NDUFA1, MIEF1, AKR1B10, LONP1, TFB2M, ALKBH1, DBT, OXA1L, COX6B2, SUCLG2, SLC25A27, MIGA1, IDH3G, MMADHC, MRPS33, OAT, UQCC1, MRPL21, NLRX1, DELE1, ARMCX3, NDUFC2, SUCLA2, PXMP4, GLUD1, MCCD1, SCP2, MT-ND3, SFXN4, SYNJ2BP, IDH3A, ATAD3A, NDUFB11, LAP3, QTRT1, SLC25A53, PPTC7, LETMD1, DMPK, MRPL39, SDHA, FPGS, LACTB, OTC, C1QBP, GPAM, MIGA2, PPOX, NIPSNAP1, MIMS2, CLYBL, UQCRC1, SLC25A22, DMAC2, TMLHE, PMAIP1, DCXR, UCP2, THEM4, D2HGDH, HINT1, ACSL1, NT5M, MRPL32, PRDX3, PDPR, DHODH, ALDH5A1, COQ6, ABCD1, ISCU, DMAC1, NDUFB5, BOLA1, POLG, BCAT2, SDHAF3, MIPEP, SLC25A11, NIPSNAP3A, AURKAIP1, COX7A2, REXO2, SLC25A26, AK2, MCUR1, TRIT1, NDUFA6, NOA1, MRPS18C, CYCS, SLC25A47, PCCA, NFU1, CPT1A, TOMM20L, GUF1, FLAD1, NDUFAF3, NUDT13, PCBD2, GLUD2, AKR7A2, SPRYD4, SHMT2, MRM2, MRPL28, PANK2, NDUFAF1, PDF, MRPL36, COX19, PPIF, COA1, GUK1, COX7B2, EXD2, RMND1, ETFRF1, TIMM17B, MRPL47, MARS2, MRPL23, SPATA19, SLC25A29, ALDH1B1, AGPAT5, PMPCA, ATP5MG, CMC4, ACAD9, SLC25A32, METTL5, MCL1, LDHAL6B, COQ8A, SLC25A41, CISD3, CKMT2, PCK2, ETFB, TIMM50, YARS2, SOD1, FKBP10, OGDHL, TOMM20, PRDX5, MRPL11, TIMM29, CPT2, NDUFV3, AARS2, ATPAF1, BLOC1S1, RTL10, GFM2, PGS1, FASTKD1, PABPC5, TIMM23, PHB2, SFXN5, SIRT3, TOMM7, MRPL2, PRKACA, ISCA2, NDUFA13, TIMM10B, IBA57, HOGA1, SDHB, RMDN3, TXNRD1, PDHA1, GSR, MRPL40, MFN1, CYP11B1, MCUB, CARS2, NDUFS2, MTHFD2L, SND1, MTIF3, PREPL, FECH, MARCHF5, ALDH3A2, NUDT19, CBR4, SLC25A1, NDUFS4, HSPD1, HSPE1, MRPL15, SPHK2, MRPL17, OPA3, COX18, MT-ND4, FASTK, DNAJC4, PICK1, SURF1, SLC25A39, MDH2, VARS2, ADCK5, TEFM, COQ10B, BCL2, BCKDHA, MTFP1, MALSU1, NDUFA3, ACSS1, DNAJA3, HSPA9, NDUFB6, CMC2, SLC25A15, MAIP1, SOD2, NDUFA9, SLC25A30, ACOT11, UQCRFS1, TIMM9, NDUFS3, LYPLAL1, NDUFAF5, NIPSNAP3B, CHCHD1, GATC, GTPBP6, LYPLA1, TOP3A, ACCS, CROT, MRPS17, NUDT2, COA6, ACOD1, COX10, GPD2, ARMCX2, TSFM, MCAT, NIT2, DHRS4, SLC25A21, PTCD1, ISOC2, DAP3, NIT1, SLC25A23, PC, NDUFV1, DGUOK, WARS2, FAM185A, MGME1, MRPL57, MTG1, NUDT6, UCP1, MRPL10, MT-CO1, GFM1, FAM162A, CHPT1, ACACA, HCCS, MRPS27, PDK4, XPNPEP3, HDHD3, MRPL45, MRPL12, COX11, UQCRC2, PARL, ACADM, PDE2A, UCP3, SLC25A52, CS, SCO2, ENDOG, GLOD4, NUBPL, FDX2, FHIT, ALDH9A1, ECHDC3, ATP5MC3, MRPS7, ALDH2, SMIM20, MPV17L, TIMM21, FASTKD5, MUTYH, ACAD11, COA4, DHTKD1, CCDC90B, GPX4, CYC1, DNAJC15, MYO19, RTN4IP1, MT-CO2, ACLY, MCEE, BNIP3, GRSF1, ALDH6A1, PPM1K, CYP27B1, FUNDC2, AFG3L2, ALAS1, SEPTIN4, MSRB2, ANGEL2, DLAT, SLC25A31, MRPS22, DGLUCY, TAMM41, SARDH, FASN, PDP2, ATP5F1E, NDUFB10, TRMT1, GLYCTK, EARS2, FXN, BCS1L, NME6, ALDH1L1, DNAJC19, HADHA, THEM5, MTFR1L, ACOT9, MRPL52, IMMP1L, ATP5F1D, SLC25A28, APEX1, SELENOO, NBR1, PYCR2, FAHD1, LDHD, DMAC2L, MRPL18, PRSS35, HARS2, CYP27A1, TMEM14C, TFB1M, MSRB3, HEBP1, RMDN1, SLC25A12, SLC25A51, MICOS13, LYRM7, UQCRH, NOCT, NME4, ETHE1, POLDIP2, BCL2A1, MTARC2, ATP5MC1, BCO2, SLC25A35, COX15, ACADL, TIMM22, MTFR2, GATB, GSTZ1, SLC25A48, DDX28, ATP5F1A, NSUN4, CYP11A1, COQ7, HSD17B4, RDH13, CMC1, TMEM143, PRKN, LIAS, MICU2, PUSL1, SLC25A45, MRPS35, SLC25A6, PET117, ACSL6, MRPL37, AASS, ME2, PTCD2, ATPSCKMT, ADCK2, MTCH1, BOLA3, PTGES2, HTATIP2, MTHFD2, MRPL54, CPT1C, MPC2, RBFA, POLQ, DCAKD, AKAP1, NDUFB7, COASY, CRLS1, STOML2, SIRT5, SLC25A5, MYG1, MRPS21, ABHD10, MPC1, SMDT1, ACO2, MRPS6, TRMT5, NUDT5, SFXN1, TXNRD2, ADHFE1, DHRS1, NDUFA11, NADK2, MGARP, IMMP2L, MIMS1, PTRH2, SLC25A16, UQCRB, ATP5PB, HIBADH, SPG7, FASTKD2, MRPL48, ATP5ME, PGAM5, MRPL51, GPAT2, ABCB6, GARS1, TOMM34, TRMT10C, NAXE, ACOT2, METTL17, MT-ND6, CHCHD10, MICOS10, HEMK1, MT-CYB, MRM1, RCC1L, SLC25A25, PLGRKT, SDHAF2, HSDL2, COA8, MAOB, ACADSB, NT5DC3, SLC25A36, OXCT2, FIS1, TIMMDC1, ACSM4, DHRS7B, NDUFAF6, HMGCL, PDSS2, MRPL46, MRPS12, NLN, ALKBH7, CSKMT, NDUFB8, PRDX6, SLC25A44, IFI27, ADCY10, MRPS9, MCCC2, FTH1, BAK1, RDH14, ABAT, MIEF2, MGST1, ARMC10, FOXRED1, STOM, C2orf69, SQOR, FAHD2A, MTFR1, ACSF3, PISD, COX14, DNAJC28, MRPS5, SPATA20, NDUFS5, CEP89, PDK1, GLDC, NEU4, LYRM1, CPOX, MOCS1, RHOT1, LYRM4, EXOG, SDHAF4, BPHL, UQCC3, NNT, TK2, COMT, COX20, NDUFB9, GCDH, MRPL30, NFS1, LYRM2, METTL8, NDUFAB1, UNG, CA5A, TIMM10, CYB5B, CHCHD4, NDUFA8, AKAP10, HINT2, NRDC, ABCB7, CRY1, NSUN3, GOLPH3, ACAD8, RPUSD4, MTX3, ATAD3B, SUGCT, ECH1, VDAC1, C15orf61, PRELID2, COQ4, GRHPR, SDR39U1, METAP1D, SLC25A34, ACACB, USP30, COX4I1, TIMM13, PTRH1, DNAJC30, MPC1L, OXR1, RNASEH1, BCL2L11, MPST, ETFA, ACSM5, FDX1, MRPL16, MTIF2, MTRF1L, GATM, NDUFA5, PNPO, SDHC, MRPL20, SARS2, THNSL1, ATP23, MT-ATP6, RHOT2, GFER, TMEM186, GHITM, FARS2, TRMT61B, MRPS26, HSCB, MRPL55, MRPS24, MRPL3, HIGD1A, PINK1, ATP5F1B, NIF3L1, MECR, MMAA, TOMM40L, MRPS10, HAO2, SLC25A20, ACADVL, BID, ACAD10, MTFMT, SLC25A10, NAGS, FASTKD3, CYP24A1, GADD45GIP1, PIGBOS1, NDUFA12, AADAT, ABCA9, EPHX2, SLC25A24, MRPL14, AGXT, ME3, FTMT, GSTK1, MTARC1, VPS13D, CPT1B, LRPPRC, SPHKAP, TIMM17A, COQ8B, COX6B1, MCCC1, MGST3, MTERF3, HAGH, ABCD2, IDH2, MRPS11, ECSIT, MACROD1, DMGDH, CAT, PRORP, TMEM65, PDE12, NUDT9, CPS1, SLIRP, MT-ND1, MRPS31, TIMM44, ALDH1L2, AIFM2, MRPL4, PRODH2, ACSM2B, SLC25A42, GLS2, CHDH, SLC25A18, PMPCB, COQ5, OCIAD2, NT5DC2, MRPS18A, PDP1, MRPL13, IMMT, STARD7, NDUFAF2, NDUFB2, MICU3, LDHB, ANTKMT, MRPL9, PEX11B, BCL2L13, RAB5IF

Column: 41594_2026_1876_MOESM17_ESM.xlsx-ED_Fig_4b-Highlighted_columns_are_plotted_in_the_Extended_Data_Figure_4b
Genes (877): TIMM10B, MRPL12, MCEE, ALDH18A1, ROMO1, NDUFV2, STARD7, TRNT1, PYCR1, PISD, MRPS26, TST, PNPT1, HINT3, LIG3, TEFM, ATP5F1E, NDUFAF5, SUOX, UQCC2, MIEF2, COXFA4, MRM2, MUL1, SLC25A1, MTERF4, PNPO, MRPL55, DBI, MRPS5, NDUFS6, TUFM, SLC25A4, MTIF3, DBT, COQ8B, VDAC3, CHDH, NIPSNAP2, TIMM44, ETFB, GCDH, DCXR, TOMM70, TOMM6, SFXN4, SLC30A9, MRPL17, ATP5F1B, RCC1L, ATP5MC1, GRSF1, TIMCC, MPV17L2, TXNRD1, TIMM17B, MRPL1, AGPAT5, RPUSD3, LYRM2, OXLD1, ATP5ME, MRPL23, MRPL54, YBEY, HADHA, YARS2, DNLZ, TXNRD2, EXD2, MRPL11, EARS2, SLC25A32, TSFM, TOMM40L, GUF1, PDHA2, PUS1, MIGA1, CYC1, COQ6, MRPS30, RBFA, MTX3, GSR, WARS2, SLC25A33, CHCHD3, NLRX1, ELAC2, NDUFA10, SLC25A19, MISO1, COQ7, TMEM205, CHCHD6, CRAT, SDHAF3, MRM1, SDR39U1, MIEF1, MTHFD1L, ARG2, ANGEL2, MGME1, CCDC51, FHIT, GHITM, COX6A1, LARS2, COX6B1, XPNPEP3, TOMM40, OXCT1, TIMM17A, SCO2, FAHD2A, FASN, SPR, STOML2, DNAJC19, MRPL44, SUPV3L1, FASTKD3, NIT2, TRMT2B, ENDOG, MRPS31, TIMM23, RMDN3, ALDH3A2, MPST, LONP1, NDUFA3, TIMM9, SLC25A3, MRPL46, PUSL1, BAX, DCAKD, IMMP2L, MRPL14, CPOX, TOMM20, UQCRB, MTX1, SURF1, SLC25A26, MRPL58, PMPCA, ERAL1, MRPL51, SFXN3, COQ9, MRPS17, STX17, FKBP10, MYO19, MRPL32, NUDT19, HSDL2, GLRX5, SLC25A43, NDUFAF3, TOMM22, ECH1, SPATA20, MSRB2, PYURF, UQCRFS1, MALSU1, GRHPR, CISD1, NDUFS1, ACSF3, LDHB, HDHD5, OGDHL, PREPL, PRDX2, GRPEL1, NDUFA6, VARS2, CCDC90B, NUDT5, ISCA1, ATP5MG, CAT, NDUFC2, ACAD10, TMEM11, GLRX2, SDHAF2, GDAP1, RPUSD4, ALDH7A1, ATP5F1C, ACADVL, LIAS, MRPS16, GADD45GIP1, FDPS, CCDC127, MYG1, UQCC3, OAT, PHB2, MRPL10, SLC25A36, PPA2, MTCH2, ADCK1, APOO, ARMCX3, PDHB, ABHD11, MGARP, COMTD1, IDH3A, COX7A2, GPT2, ALDH4A1, COX4I1, ALDH2, NDUFA2, NIPSNAP1, ACP6, COA1, NADK2, HARS2, QDPR, HSCB, VDAC2, MTFP1, DHODH, ACOT2, ALDH9A1, OXA1L, MFN2, NDUFS4, C6orf136, MTARC2, PDF, ETHE1, NAXE, SMIM20, ALDH5A1, SUGCT, MCU, FDXR, MPV17, NDUFV3, DHRS7B, DMAC2L, MRPL15, MT-ND4, GFER, NDUFAF2, MT-CYB, POLRMT, SUCLG1, HTRA2, SLC25A52, NDUFA11, TIMM50, RDH14, MECR, NDUFS5, COASY, SLC25A21, FAHD1, NFU1, SDHB, AMACR, TRAP1, MRPL21, RHOT1, PDP2, DTYMK, TTC19, PC, CPT2, ACSS3, MT-ATP6, DGLUCY, DDX28, MRS2, MICU1, PDHA1, MRPL47, ME2, C1QBP, SMIM8, SLC25A42, MIMS1, TIMM8B, MDH2, TIMM10, IVD, ATP5PF, TIMM8A, NDUFA7, DECR1, HADH, MRPL33, GTPBP6, CHCHD7, MTFR1L, ACOT9, TMEM126B, DIABLO, AURKAIP1, PAICS, TFB2M, OXSM, NDUFV1, CS, MRPL49, NNT, ACAT1, OXNAD1, COX16, ACAA2, PRDX4, MRPL22, GRPEL2, RMND1, SARS2, DNAJC11, AK2, BID, TIMM21, APOOL, CHCHD4, NDUFB1, HTD2, SSBP1, NLN, MRPS35, ACAA1, MRPS28, TMLHE, UQCRC2, ACO2, MTG2, MRPS12, PCBD2, CRYZ, NSUN3, NME6, ABHD10, DNAJA3, MAOA, HINT2, MTFR2, SUCLG2, NIPSNAP3A, PYCR2, MCUB, SLC25A11, SIRT5, NOA1, PTCD3, PDP1, FBXL4, PDHX, NDUFB10, NME4, HADHB, PPTC7, ECI2, PITRM1, AK3, SDHA, COQ3, CARS2, TMEM65, ATP5F1D, AARS2, NDUFS7, MRM3, MTFMT, ACOT13, NAXD, FH, SLC25A24, ANTKMT, ACADM, MRPL3, DGUOK, NT5DC3, BOLA3, MRPL42, DAP3, ABCB10, KARS1, ATP5PD, VDAC1, YME1L1, MAVS, MICOS10, THNSL1, MRRF, COQ2, TFAM, MFN1, GATB, TIMM22, FPGS, ABAT, COX7A2L, MRPS18A, GLUD1, ETFDH, TRMT1, PTRH1, LACTB2, GLOD4, MTRES1, ACAD8, NUDT6, ALAS1, COX14, CHCHD5, SLC25A35, ABCB8, ISCA2, HCCS, HDHD3, MRPS25, MRPL50, NIT1, CKMT1A, SLC25A12, MRPL13, MMAB, GLS, COX19, SFXN1, MCCC1, PARK7, BAK1, RMDN1, RAB24, NDUFB6, PRORP, CMC2, IMMT, TRMT10C, NME3, COX20, PPIF, TAMM41, COX6C, UQCRC1, SLC25A5, PGAM5, MRPL16, UQCRQ, MRPS10, ATPAF2, NUBPL, DARS2, CPS1, SETD9, COX5B, BCL2L1, COA7, PXMP4, TRIAP1, SPG7, BCAT2, MRPS9, MTG1, PCK2, TRMT61B, PRXL2A, MRPL53, PDK3, SDHC, COA3, MRPS7, AGPAT4, MRPL4, MLYCD, C8orf82, CYB5B, BCKDHA, GLS2, MTX2, MPC2, TRMU, PTRH2, EHHADH, TOMM7, RARS2, SLC25A6, THEM4, BCL2L13, QTRT1, NTHL1, MCUR1, COX10, DLST, NDUFA12, ALDH1B1, PCCB, OMA1, FMC1, MRPS11, MTHFS, FKBP8, QRSL1, LACTB, METTL17, SLC25A38, SCO1, RIDA, FECH, GOT2, ACSL1, PARS2, SFXN5, LRPPRC, HSPA9, MARS2, NDUFB4, SLC25A13, ECHDC1, MTERF1, SLC25A40, LETMD1, DUT, PXMP2, MRPL35, MT-ND5, PLPBP, NT5DC2, PTGES2, FLAD1, NSUN2, FUNDC2, MT-ND3, HSD17B10, MRPL19, ACAD9, GPD2, OPA1, SLC25A22, DLD, MTERF3, COX17, PDK1, NDUFB9, CYB5R3, OCIAD1, PRKACA, MTCH1, CBR3, SHMT2, BOLA1, GLUD2, SELENOO, DNAJC30, GTPBP3, MT-ATP8, NDUFA13, LIPT2, BPHL, BCS1L, SFXN2, SNAP29, PDPR, NDUFA5, OSGEPL1, NSUN4, GTPBP10, ACLY, GUK1, ALKBH7, ATP5PB, CPT1A, METTL8, CBR4, MMUT, DHRS1, GSTZ1, MT-ND1, TRMT5, FXN, MRPL34, MRPL48, MTRF1L, ACADSB, ECI1, MCAT, REXO2, MT-ND2, COX15, SCP2, ATP5F1A, FUNDC1, PPOX, SAMM50, MTO1, HAGH, SUCLA2, SLC25A23, CHCHD1, MRPS27, PTCD2, C2orf69, PRDX3, FAM162A, HIGD1A, MRPS6, BCL2L11, MRPS22, IBA57, HIBCH, NDUFB2, ARMC10, MT-CO1, GCSH, NGRN, CHCHD2, AFG3L2, MRPS2, TMEM143, MRPL52, POLG, MTHFD2, MRPL20, PRDX5, MCL1, CHPT1, FASTKD5, AUH, TXN2, MRPS15, PET100, NDUFAF1, MRPL38, NDUFB7, ATP5MF, LYRM4, TOP3A, SIRT3, LETM1, MAIP1, DMAC1, MIMS2, COA4, UQCR10, IDH3B, NDUFB11, PAM16, YRDC, SLC25A30, TARS2, SLC25A14, ALDH1L2, MRPL24, CLPP, GFM1, BCKDK, CROT, COX11, PMPCB, TWNK, NDUFAF6, TIMM13, TMEM177, ATP5PO, SDHAF4, HSPE1, MFF, MT-ND6, METTL15, ATAD1, FARS2, ALDH6A1, PLGRKT, MRPS18C, AIFM1, NDUFS3, MRPL27, RPIA, NFS1, AADAT, PTCD1, MTARC1, PTPMT1, KYAT3, SPTLC2, ACSS1, IDE, TIMMDC1, AASS, MARCHF5, ARF5, HTATIP2, ECHS1, ABCD3, MRPL41, ETFRF1, SND1, UQCRH, MT-CO2, PCCA, COX7C, SLIRP, APEX1, CMC1, MCCC2, IARS2, ALKBH1, COX5A, DHRS4, CYCS, AFG1L, SPRYD4, PNKD, UQCC1, STOM, POLDIP2, HSDL1, MGST1, AGK, ATPAF1, MRPL18, TIMM29, DHX30, FIS1, L2HGDH, THG1L, TACO1, PARL, USP30, IDI1, MMAA, ISOC2, METAP1D, CLYBL, HIBADH, GPX1, SERAC1, CKMT2, IDH3G, MTFR1, D2HGDH, TRUB2, NDUFAF4, SLC25A44, HEBP1, ABCB7, ACSF2, LYPLAL1, NUDT9, GARS1, NDUFB3, LYRM7, BCKDHB, AK4, AKAP1, GFM2, TDRKH, DLAT, LYPLA1, PEX11B, MIGA2, COQ8A, PDE12, PDSS2, SLC25A29, MRPL37, GCAT, SLC25A15, MTPAP, FOXRED1, GSTK1, MICOS13, NARS2, RDH13, HSPD1, OPA3, COMT, PNPLA8, MRPL43, ATAD3A, MRPS18B, ECSIT, LAP3, TFB1M, OGDH, FASTKD4, ISCU, NUDT8, PDSS1, HMGCL, MRPL39, HSD17B8, UNG, NDUFA8, FASTKD2, SLC25A20, MOCS1, GPAM, TMEM70, CLPB, ETFA, ACADS, MRPL28, COQ5, NDUFS2, PET117, AKR7A2, PGS1, ATP5IF1, RHOT2, MRPL57, MACROD1, MRPL9, MGST3, HIGD2A, NDUFAB1, TMEM126A, TMEM14C, VWA8, NDUFA9, MRPS34, NDUFB8, FASTKD1, COA6, PDK2, CLPX, MRPL2, SYNJ2BP, TSPO, MTRF1, RTN4IP1, EXOG, ARL2, MRPL40, SLC25A28, TOMM5, MRPS14, UQCR11, MRPS24, SLC25A25, DHTKD1, ACAD11, FDX1, SOD2, MRPS23, MPC1, PRDX6, MRPL45, MIPEP, GATC, HSD17B4, CDK5RAP1, MICU2, NDUFAF7, NIF3L1, MTIF2, MRPS33, POLG2, SLC25A10, ATAD3B, MRPS21, IDH2, RSAD1, TMEM186, NDUFB5, FDX2, NDUFS8

Column: 41594_2026_1876_MOESM19_ESM.xlsx-Ext_Data_Figure_6_a-ICP55_substrates
Genes (300): MRPL46, RPUSD2, NDUFB11, C15orf40, MRPL54, PTCD3, ACOT11, NUBPL, FASTKD2, PCCB, NADK2, RERG, ATP5IF1, MICU2, IMMT, CCDC70, ALDH18A1, NDUFV3, ALDH1L2, NIPSNAP3B, B4GALT6, SARS2, AUH, NDUFAF1, RMND1, MRPS22, ALDH2, IFT74, COQ2, HADHA, ACSM2A, NIPSNAP1, FAHD2B, FASTKD4, CSKMT, PDSS2, SLC7A3, LMAN2L, SARM1, GLYATL1B, CLPP, GCDH, HARS2, SLC22A31, DECR1, METTL17, CIT, FDX2, MTERF4, MRPL49, KCNS1, UQCC1, MRPL19, ECI1, BCKDHB, COX6A2, AFG1L, NUDT13, DGUOK, LAP3, BCKDK, COQ5, IDH2, RFT1, COQ7, SSU72L3, GLUD2, GLS, MRPL53, NGB, METTL25B, SPG7, HTD2, IQCF6, RCC1L, MRRF, CDK5RAP1, TCAIM, ISCU, AARS2, FAM47E, MGME1, FDX1, BCAT2, BOLA3, TUFM, THNSL1, IDH3A, PYURF, MRM1, COX5A, PNKD, GSR, METTL8, MRPL21, COX8A, TRMT5, MCCC2, BCO2, MTG1, NOCT, GLYATL1, NDUFAF7, MTIF3, PDP2, PDP1, PRDX3, TPH2, APOO, CDRT15, ALAS1, ACAD8, SUCLG2, WDR54, PGS1, MRPS5, GATM, HSPD1, C8orf82, CPS1, TWNK, DBT, PRDX5, SUCLA2, MRPS34, ABHD10, MICU3, OGDH, GRPEL1, COQ6, ACAD9, PCK2, GRSF1, UQCRC2, THEM4, ECHDC2, MRPS27, DOCK9, FAM162A, PRORP, CHPT1, GCSH, MTPAP, VIM, HOGA1, MIMS1, DIABLO, PTS, TFAM, MRPS35, NT5DC3, NAGS, CYP27B1, DMRTC1, SSU72L6, EHHADH, MORC4, ACSM5, SDHAF2, MRPL34, CADM2, DLAT, IDH3B, SLC25A1, MRPL51, COQ10B, ADPRS, LYRM4, ATP6V1B2, PTPN21, LIAS, CHDH, CCNP, ACSM1, GPX1, KCNJ14, MTG2, LACTB2, RPS15A, LEUTX, ABCB7, SDHC, NDUFAB1, CDK17, COA8, CYP11B2, PMPCA, HSCB, PCBD2, PCCA, COQ8B, CCDC51, RIPOR1, MMAB, PDHA1, FAM185A, TMEM65, DHTKD1, ATP5F1B, ACAT1, CPT2, DDX28, ACADVL, REPIN1, SSU72L1, RPUSD4, GLUD1, SSU72L5, PMPCB, FAHD2A, DFFB, ATP5MC2, COQ10A, MRPS15, TRAPPC5, DHRSX, RBFA, ETHE1, MRS2, DLD, ACSF2, SLC25A3, ATP5F1D, GTPBP6, SSU72L4, MTRF1L, ZSWIM2, SCO1, FCF1, BDH1, ACSS3, ASPDH, MRPL1, DNAJC4, RADIL, MRPS31, ACOT9, TICRR, MRPS9, C1QBP, BBS2, ZNF395, RPL15, BCKDHA, MARCHF9, GUF1, GPT2, CYP27C1, GHITM, XPNPEP3, ALDH5A1, HADHB, HSPA9, OTOP3, DNAJC30, MMADHC, FASTKD5, CBR3, TMEM101, NUP188, OXLD1, ETFA, ECHS1, HIBADH, OGG1, MRPS11, HDHD5, TARS2, GCNT1, CMPK2, POLDIP2, CLPX, PXMP2, PTRHD1, ATPAF2, NDUFS6, ACSM2B, MTFMT, LRPPRC, AMT, LOC124906262, MRPS2, RPUSD3, MPV17, SSU72L2, OXSM, FTMT, ATP5PB, PREPL, EXOG, COQ3, MAIP1, OXNAD1, TRAP1, FPGS, WSCD2, PDK1, MARS2, SLC30A9, TMEM143

Column: 41594_2026_1876_MOESM19_ESM.xlsx-Ext_Data_Figure_6_a-Part_of_the_complexes_according_to_CORUM
Genes (483): MT-ND4, SUCLA2, ATP5F1D, RPL26, COX7A2, UQCRH, ISCU, SF3B1, ILF2, BBS2, ACTA2, ALDH2, TIMM44, YWHAQ, COXFA4, MRPS14, PCCB, MYBBP1A, MRPL10, NUCLEOLIN, HNRNPA1, RPUSD4, EEF1A1, PET100, SNRPF, UQCR11, RPL22, NDUFA2, KAT2A, MT-ATP8, HNRNPL, IDH2, ATP5PF, NDUFC2, MRPS25, MRPS22, SNRPD3, DDX39A, TRAPPC5, ATP5PO, NDUFS6, MRPL49, UQCRQ, NDUFV1, DNAJC8, LUC7L2, MRPL55, NAP1L1, NDUFAB1, RPL13, NGRN, CMC1, MRPL17, TUFM, CHDH, TUBA1A, MT-ND4L, TNF, H4C1, NOP58, RPL39, MRPS10, DAP3, SUCLG2, ATP5F1B, RASAL2, NDUFB4, RPL32, MRPS5, H2BC3, MRPS7, OGG1, POLR1G, COX7B, REL, TIMM23, SNRPE, MRPS27, PDHX, RBM28, COX16, MCCC2, SF3B5, RPL12, NDUFV2, MT-CYB, POLR2L, BRIX1, MED15, MTERF4, ACAD8, RB1, RPS12, MED23, SF3B2, UQCRC1, DLD, APOO, PRMT5, SNRPD1, RPL17, H3C1, NDUFA9, MCM6, RPS17, MRPL14, GRPEL2, GRPEL1, NDUFB10, NDUFA13, MRPL18, RELA, CLPP, MTIF2, MED1, PET117, NDUFAF1, NDUFA12, LEMD3, SURF1, MT-ATP6, MRPL38, RPL23A, SRSF1, SF3A2, POLR1A, RPS7, IMMT, RPL9, LACTB, MRPS11, FASTKD5, ATP6V1B2, RBL2, MED13, SRPK1, NDUFB5, ATP5PB, MT-CO2, ILF3, NDUFB9, SARM1, MRPL19, MRPL33, DDX21, MRPL4, ATP5MC1, MRPL9, ACTB, ATP5MF, RPL24, TIMM21, H1-10, SCYL2, ATP5PD, IDH3A, RPL31, RPUSD3, ANP32A, VDAC1, PRORP, NDUFS8, ACTG2, PDCD2, SF3B3, ALAS1, RPL35, U2SURP, RPS18, MRPS6, SNRPB, XPNPEP3, COX6C, MRPL45, MRPS34, MRPL42, MT-ND1, MRPL28, COX15, PTCD3, PTMA, TUBB1, ATP5ME, RPS24, RPS15A, MRPS15, API5, MRPS16, MRPS18C, GNL3, U2AF2, RPS13, DDX46, SNRPA1, RPLP1, COX7A1, COX8A, MRPL32, NDUFS1, VDAC2, H2AX, MRPL37, HNRNPK, COX6A2, HNRNPM, NDUFA8, MRPL48, NSUN4, MRPL24, ATP5F1E, ADRA1B, CPS1, MCC, RPS16, ROMO1, BANF2, RPL6, RPL19, MRPL11, SNRPB2, RPL3, NMI, PDCD4, SKP1, MRPL15, NDUFS2, RPL35A, SF3A1, NDUFS4, SAP130, POLR2H, TCOF1, TOP1, MT-ND5, YBX1, GRSF1, ATP5MG, MRPL41, AFG3L2, DDX28, COA3, IKBKB, FDPS, NDUFA5, IQGAP2, LYAR, HADHA, COX7C, GPX1, NDUFA3, NDUFB1, MRPS12, NDUFV3, PNKD, NFKBIB, RPL15, MRPS24, MRPL1, SLC25A3, RPL11, MED17, DLAT, MED8, MRPL44, MED6, ATP5MK, PRMT1, RPS8, RPL23, MRPL12, RPL37A, MICOS13, RPS15, RPS3A, MICOS10, RPS23, NFYB, SPG7, MRPL35, FBXW11, IFT74, SMNDC1, NFKB2, RAN, COX5A, MRPL2, RPL29, COA1, GSR, PCCA, NUP188, FXN, SF3B6, HSPA5, IKBKG, THRA, RPL30, TIMM17A, RPS2, RPS9, VIM, CLPX, RCC1L, EBNA1BP2, PUF60, MED14, NDUFA11, DLST, MT-ND2, ATP5IF1, TRMT10C, MED12, NOP56, NDUFB7, FDXR, MRPS28, MED24, MRPL30, OGDH, TRAP1, DHX9, MED4, POLR1D, NDUFB2, CHERP, C1QBP, TIMM50, SLC25A5, MRPS35, UQCRC2, PHF5A, HSPD1, MRPL47, UQCRFS1, MRPS18B, MRPL27, SNRPG, SF3A3, NDUFA7, MRPL20, PDHA1, SDHA, NDUFS3, ATP5MJ, NDUFB3, MRPL52, NFE2L1, NDUFS7, NDUFB6, RPL21, NDUFB8, SRP14, PSMA1, MRPL36, MICU2, RPL28, MRPS23, LMNA, CHUK, PWP1, ADRA1D, EEF2, COX6A1, KGD4, RPL13A, SHMT2, MCM4, RPL14, SNU13, RPL10A, COX14, FBL, MRPS21, KPNA2, RPL5, RPL18A, MRPS33, NDUFC1, RPL8, NDUFB11, SNRPD2, MRPS30, NFKB1, RPL10, MCM2, SF3B4, RPL36A, MRPL46, MRPL3, RPS11, RSL1D1, MRPL43, MED26, MRPL54, RPS29, RPS6, CALR, H2BC26, H1-1, NPM1, MRPL39, FDX1, UQCR10, MRPL22, CKB, MT-ND3, POLR1B, NDUFA6, LRPPRC, YWHAE, MRPL40, TICRR, NDUFA10, MRPS18A, RPLP2, H2BC14, MRPS2, ALDH5A1, MT-CO1, MRPL50, UQCRB, HADHB, RBM17, HIGD1A, MRPL34, NDUFS5, COX5B, DHX15, IGF2BP1, MRPL51, RPS14, HDGF, CYC1, HSPA9, YBX3, RPL18, RPL27, RPLP0, CUL1, NOLC1, SDHC, MRPL53, MED25, TNFRSF1B, EMD, IQGAP1, RPL7, LYRM4, RPL7A, NFYC, COX4I1, PDHB, HMG20B, MRPL16, MRPS17, HNRNPU, MRPS26, ATP5F1A, H1-3, NFYA, ATP5F1C, COX6B1, FASTKD2, TRUB2, RPL36, MRPS31, POLR1E, LMNB1, MRPL23, MRPL13, DHX30, NDUFA1, MRPS9, IDH3G, RPL4, MRPL21, MT-CO3, MED7, LSM8, MT-ND6, U2AF1, IDH3B, RPL27A

Column: 41594_2026_1876_MOESM19_ESM.xlsx-Ext_Data_Figure_6_a-Part_of_the_complexes_according_to_STRING
Genes (691): MED12, ACTA2, HSCB, MRPS21, BCKDK, MT-ND6, MIMS1, PTRHD1, MRPL16, NOCT, RPL18, MRPS16, BBS2, SF3B3, BPHL, GLS, IDH3B, PRORP, HNRNPA1, OGDH, MT-ND4L, EEF2, COQ5, NFYA, TICRR, NIPSNAP2, DNAJC4, RPL17, GNL3, CDK5RAP1, HADHA, TIMCC, NMI, CKB, ACSM1, COX7A2L, MORC4, ANP32A, PDCD2, MICOS13, RPS23, DHX9, SNRPD1, TNF, C1QBP, MRPL13, MRPL10, MRPL15, FASTKD5, SARS2, RPL23, CIT, ACSS1, RBM28, EMD, HIBADH, POLR2L, EBNA1BP2, H1-1, PDK1, DDX46, FDX2, YBX1, UQCC2, AFG3L2, UQCRFS1, DLST, RBFA, MRPL48, MED4, TARS2, ILF3, H4C1, MRPS12, NFYB, NDUFS5, GLRX5, CHCHD2, COX5A, TFB1M, NFKB1, MCM6, TUBB1, DBT, GCAT, NDUFB3, PRMT5, TOP1, COQ4, DHRSX, MRPL44, MRPL9, NDUFA8, SF3B1, MRPS14, COA1, NDUFA2, TST, MTIF3, MRPL38, FAHD2B, MRPL42, IDH3G, NDUFS3, BRIX1, TCOF1, PRDX5, MT-CO1, MRPS11, FPGS, DFFB, MRPL24, GPT2, DLAT, SDHA, ATAD3A, MRPL36, ADRA1D, IMMT, IDH3A, RBL2, RPUSD3, NDUFB9, IKBKG, MRPS35, ALDH5A1, PSMA1, MRPL52, GCSH, RPS6, CPOX, MRPL49, ATP5PO, CBR3, UQCRQ, MRPL51, MICU2, MRPS30, ATP5MF, YWHAQ, RPL27A, CYC1, COX6B1, H1-3, CHUK, ACSF2, NIPSNAP3B, NDUFA1, MT-ATP6, MCCC2, TPH2, RPL24, NDUFB7, TNFRSF1B, ATP5PD, NDUFA13, MRPS27, MRPS23, MCC, PTCD3, C15orf40, NOP58, RPS24, RPS29, NDUFB10, LEMD3, MRPS17, RPL14, MRPL19, COXFA4, TIMM23, HOGA1, MRPL28, ATP5PB, SF3B2, FAM185A, LYAR, COX7A1, VDAC3, UQCRC2, NOLC1, CUL1, MTIF2, NDUFAF1, COX15, SUCLA2, H2BC3, MRPL33, MRPS10, RMND1, FAHD2A, MARCHF9, GLUD1, NADK2, SNRPG, RPL4, SNRPB2, RPS18, RPUSD4, RPL8, DDX21, H2AX, POLR1E, UQCC1, SLC25A6, MT-ND1, TEFM, METTL17, COX6A2, MRPL22, PRDX3, PDP1, FCF1, TIMM17A, ACAD9, RPL13, SRSF1, SF3A1, SLC25A10, RPL23A, MTG2, NDUFB2, RPL15, ATP5MC2, ACADS, TMEM65, SF3B5, ABHD10, TRAPPC5, ZSWIM2, ATP5PF, DECR1, CHDH, NFKB2, RBM17, RPS13, SUCLG2, AK3, ATP6V1B2, MRPL53, MRPS34, MRPL12, MED6, COX14, ECHS1, METTL8, BANF2, SAP130, MRM1, ACAT1, CPT2, DNAJC8, RPS16, NGRN, RPS17, COX4I1, CCDC70, LACTB2, CMC1, MTERF4, MRPL3, RPS7, FDXR, RPS2, NDUFA10, NDUFB4, LACTB, BCAT2, MRPL45, GTPBP6, RPL6, RASAL2, ATPAF2, ATP5IF1, YRDC, SLC25A3, MRPS9, SCYL2, NDUFB5, MRPL4, ECHDC2, PCK2, SNRPE, NDUFC1, RPLP2, ETFB, MRPL35, MRPL43, MRPL54, PHF5A, NDUFB1, PRMT1, RPS15, RPL7, MCM4, POLRMT, ASPDH, YBX3, UQCRH, PCCB, RTL8B, GRPEL1, COX7A2, ILF2, MTPAP, FTMT, MRPS28, TRMT10C, MFF, RPS15A, MRPS18B, MRPS26, RPS9, YWHAE, HNRNPM, GCDH, PREPL, RPL22, MRPL55, CISD1, MRPS18C, RPS12, GADD45GIP1, MIMS2, MRPL41, MTG1, ATP5F1E, PDHA1, PCCA, MRPS25, MRRF, MRPL1, MRPL50, RPL30, COQ3, TIMM50, NDUFA12, CBR4, IQGAP1, TFB2M, NDUFA11, COX6A1, NOP56, TUBA1A, SARM1, NDUFV2, CLPX, GSR, LUC7L2, NDUFS7, BCKDHA, MRPL2, AUH, CYP27B1, IKBKB, PMPCA, RPL28, MED17, MRPS22, PTPN21, TCAIM, PDSS2, POLR1A, REPIN1, MRPS24, ACSF3, MRPS5, NDUFV3, RPS14, GLUD2, MCEE, COX8A, RPL10, IGF2BP1, SKP1, NUP188, SNRPB, MYBBP1A, ATP5ME, MED23, MT-CO2, DDX39A, HSPA9, HNRNPK, ACOT11, MT-ND4, ALDH2, DNAJC30, RPL32, LRPPRC, THRA, DGUOK, RPL39, RPL36, ATP5MG, MAIP1, RPL37A, PDHB, VDAC1, MICOS10, SNRPD2, MT-ND3, TIMM44, SDHC, LMNB1, FAM162A, DHX30, IQGAP2, PMPCB, THNSL1, HSPA5, SF3A2, MED7, MICU3, TRUB2, UQCR11, CDRT15, PTS, PTMA, RIPOR1, COX7B, FASTKD2, RPL31, DHRS4, MRPL34, DOCK9, CHERP, SNU13, NDUFS4, ETHE1, RELA, MMAB, RCC1L, NDUFS2, HDGF, IDH2, NDUFS8, MRPL32, COMTD1, SLC25A1, AKR7A2, COA3, FXN, SDHAF4, RPS8, CDH24, EEF1A1, MED24, FDX1, MRPL37, YBEY, MED8, UQCR10, TWNK, NFE2L1, MED13, TUFM, PDHX, HMG20B, LYRM7, SDHAF2, LYRM2, COQ6, ABHD18, DTYMK, GRPEL2, DHTKD1, ALAS1, POLR1D, DIABLO, PWP1, MRPL23, MRPL21, RB1, PITRM1, NDUFS6, HSPE1, SRP14, RSL1D1, MRPL57, OXLD1, RPL3, ROMO1, NIPSNAP3A, OXNAD1, ETFA, NDUFS1, GSTK1, SYNJ2BP, IVD, MRPL17, HIGD1A, NFYC, NDUFA5, NPM1, MRPL46, ACOT13, API5, ATP5F1C, FBXW11, RPL11, ALDH1L2, FASTKD4, RAN, ATP5MC1, UQCRB, ECI1, MTRF1L, MRPL20, PNKD, TRAP1, RPL10A, SURF1, RPL7A, TRMT61B, MRPS33, HNRNPU, LMNA, MCM2, RERG, PXMP2, RPUSD2, SLIRP, ALDH18A1, WDR54, SF3B4, B4GALT6, REL, ACTB, RPL9, SMNDC1, OXSM, MRPL40, U2SURP, NDUFB11, ACTG2, MT-ND2, MARS2, FBL, BCKDHB, HSPD1, ISCU, U2AF2, GRSF1, POLDIP2, HNRNPL, COA8, MGME1, CLPP, TIMM21, MED15, NIPSNAP1, NDUFB6, COX7C, CPS1, ZNF395, RPL29, RPL27, GTPBP8, ABCB7, PCBD2, H3C1, HSD17B8, MMADHC, KCNS1, NUDT13, HDHD5, SPG7, MED25, SHMT2, RPL36A, CCDC51, ATAD3B, AARS2, WSCD2, TSFM, DLD, NDUFA7, ADRA1B, MRPS31, MRPL18, COQ9, RPL5, COX5B, SFXN2, NDUFA9, MT-CO3, ATP5F1A, OGG1, NDUFV1, PDP2, NUBPL, MRPL11, RPS11, NUCLEOLIN, SNRPD3, SLC30A9, ACADVL, RPLP1, RPL12, COX6C, NSUN4, RADIL, MT-ND5, RPS3A, TFAM, DAP3, GHITM, DHODH, MED26, LMAN2L, CALR, PUF60, RPL26, NT5DC3, NDUFAF7, MRPL47, APOO, RPL35A, PGS1, NDUFC2, COQ7, LYRM4, MRPS15, LSM8, MRPS18A, RPL13A, C8orf82, ACAD8, TRNT1, CLYBL, THEM4, POLR2H, POLR1B, MRPL14, DDX28, MED1, KAT2A, MRPS7, ATP5F1D, RPLP0, MRPL27, MRPL30, CDK17, EXOG, NFKBIB, IFT74, BOLA3, PDCD4, MT-CYB, SLC7A3, SNRPF, MRPS2, ATP5F1B, MED14, SF3A3, KPNA2, MRPS6, SF3B6, RPL19, HADHB, PDK2, RPL18A, NDUFB8, MT-ATP8, VIM, SCO1, LAP3, GUF1, RPL35, NDUFA3, RPL21, COQ8B, CARD19, U2AF1, TRMT5, VDAC2, NDUFA6, CUTA, HARS2, H1-10, DHX15, UQCRC1, SNRPA1, NDUFAB1, MRPL39, SRPK1, H2BC14, EHHADH, NAP1L1, SLC25A5
